Paper: PMC9915673 (part 1 of 3)
Gene lists read by software from the paper's tables and supplementary files (Rummagene). Names were converted to human gene symbols, whatever the organism studied; row order is not kept.

Column: media-2.xlsx-ribo_24h_1277_true-index; media-2.xlsx-ribo_24h_1277_true-identifier
Caption: genes compared to the treatment of 20 nmol/L trametinib or shPTPN11 (Fig 2I and **Table S2**)
Genes (1060): H4C5, RRM1, CHTF18, ISLR2, TMEM63C, FANCI, ZNF551, LPL, CHST1, ARHGAP36, MAGEL2, GDPD5, KLF4, RILP, PLK1, HJURP, CLSPN, UBA7, PTPRB, NEK2, SLC13A3, ZNF620, MTSS1, UNC13A, CPLANE2, MASTL, H2AC8, FN1, CENPS-CORT, TRPA1, MEOX2, H3C12, XRCC2, SPAG5, HMX3, LGALS9, RGS11, SLC4A8, MPHOSPH9, H2AC7, TEK, EPAS1, GPRC5C, HSPG2, UBR7, ANKLE1, ZWINT, ABCA10, SEZ6L2, ESPL1, H2BC11, FAM20A, MAP6, DDIT4L, SOX3, AKAP5, GAS2L3, DCK, ADAMTS18, TSHZ2, ABAT, PIK3IP1, SLFN5, H4C3, RAD18, MXD4, HAUS8, EXO5, MGAT4A, SKA3, TONSL, SLC35C1, H1-2, USP37, MXD3, CENPF, CCNF, RCC1, POU4F2, ARHGAP11A-SCG5, UNG, H2AC13, CENPL, GTSE1, POLE2, CEP85, OLFM2, H2BC5, SKP2, KANK4, ZNF100, SYNJ2BP-COX16, TRIP13, PLSCR3, DTL, GRIN3B, WEE1, CNKSR2, FLT3, TUBA1B, TIPIN, TRPC3, CENPE, IGFBP4, PTGIS, PAPPA, KNL1, PLEKHG1, SRPK3, WDHD1, CEP55, DRGX, SLC22A3, RIBC2, SUV39H1, CYP1B1, FAM110A, RFC5, PYCR1, WIF1, CNTLN, CENPM, ZNF595, GPR35, ZNF430, COL5A1, MMP11, LURAP1L, TLCD4, PCDHAC1, PTGS2, EBI3, ADAP1, SYNPO, EHD2, ALG10, STRBP, IGFLR1, C9orf40, C18orf54, BMP6, SOX2, SLC67A1, CDC25A, OIP5, FBXO5, SHCBP1, TMEM102, AS3MT, TBC1D31, APC2, TPX2, IDUA, RMI1, TMEM198, RAD51AP1, NCAPH, SCML1, NOS2, INSYN1, RNF138, E2F2, H2BC13, RTKN2, POLA2, PGPEP1, SYPL2, NFYB, C1QTNF2, SULF1, NEMP1, HAUS3, NUF2, CEP128, LMO2, NKAIN4, ABCA9, FANCA, UBALD2, CCDC150, ADGRE2, ADAMTS10, ARHGAP33, MCM5, FSBP, WNT6, KRT3, ATOSB, CDCA3, KIF23, MTFR2, CHURC1-FNTB, LIG1, ZNF530, CACNA1B, PHF19, REEP6, PPARA, C3orf80, H3C14, LANCL3, ASRGL1, ADM2, RUMY3, NCOR2, CNNM2, PSD, CCHCR1, DBF4, NLGN1, EID3, H2BC4, HERC5, KRT19, PRR7, AURKA, DNAJC9, NRGN, H3C4, VASN, EXO1, WDR76, ZFHX2, EMP2, ASPM, LONRF2, PRIM2, INCENP, PTGES, CD248, CEP70, BCL9L, OPRL1, CCDC77, PLPPR2, SDK2, QPRT, TMEFF1, THBS3, PRC1, CDCA2, UGT1A7, ADGRV1, PTN, IDS, MTCP1, MXRA5, ZNF829, SUCNR1, FRAS1, KCNK5, KIF4A, SHC2, PIMREG, MMP15, CEMIP, RAD51, DUT, HEG1, GPSM2, RFC4, H2AC20, TMPO, RNF157, LRP1, LRRC17, NFASC, ICAM1, ICA1, PBK, NTRK1, CKAP2L, XKR4, FOXM1, OSCAR, DHFR, SDSL, MTBP, STIL, DDIT4, CCND2, TROAP, PLTP, UNC5C, CHDH, HAUS6, PORCN, DNA2, CCP110, ABLIM3, SHMT1, ZGRF1, ID4, DONSON, NOVA2, SUZ12, PSRC1, RRM2, SLCO4A1, PTPN23, PRRG4, H3C10, H2BC21, ADAMTSL5, GPRC5A, BCL3, CCDC33, VIPR1, SASS6, BTN1A1, LCT, H2AC11, H3C8, KIF24, SPC25, BCL2, MAP1A, TMEM74, MEF2D, SLBP, FANCL, CCDC34, ASTN1, SLC43A3, LAMA5, H2AX, MYADM, NFATC2, ASF1B, LCORL, PNRC1, GRINA, QRFPR, RFC3, HAT1, STX1B, CEP152, DSCC1, GKAP1, TPP1, FANCM, CDC6, IL17RB, ATN1, SGO2, ORAI3, CDCA7, MEIS3, AURKB, FKBP5, PRIM1, BRI3BP, FAM81A, NID2, STRA6, ORC1, ALDH3B1, SMC2, CCNE2, UNC5B, NKD2, DOCK6, EPHA5, H2AC15, H2AC16, FLT3LG, KSR1, STOX1, APOBEC3F, ZIC5, TMSB15A, JUNB, BRCA1, PTMA, IL33, GINS1, H2BC8, CACYBP, CDC7, TSPO, CCDC18, PLK4, LOC102723996, GCGR, LMNTD2, RFC2, CD83, SMC3, TMEM140, ZNF714, H3C1, FPR3, PSMC3IP, ADAMTS13, MSH6, ZNF101, H2BC15, H2AC6, SEMA4D, PRKAR1B, RBL1, KRTAP1-5, GABRB1, IMPA2, PCLAF, HSD3B7, MAGED4B, RELL1, MIS18A, ZNF724, BEST1, RTL3, ELOVL2, ICOSLG, CENPK, PCDHA10, KCNG3, ZNF730, TMEM71, UBXN10, WNT11, THSD4, MSH5, RAB37, SERPINB5, LIN9, SLC12A5, ARHGAP27, SYTL4, ARL4A, MBOAT1, FANCG, PRAG1, COL15A1, TIMELESS, PASK, NUP35, MKI67, POLA1, ELFN1, ETS2, WIPI1, ZNF467, ORC6, TRPM4, ARHGAP11B, STRIP2, CSE1L, CADPS, LIMS2, MGME1, TRAIP, MND1, DPYSL5, PCSK1N, ROR1, MSH2, LY6K, CCNA2, HROB, ITGB4, FAM184A, KIF2C, KSR2, HMGB2, SAPCD2, NDE1, KLHL23, RTTN, ZNF114, EGR1, KIF15, AUNIP, CMKLR1, CES4A, ARHGAP19, ARC, MIS18BP1, TNFAIP3, SPC24, TOPBP1, PSIP1, TNXB, PLXNA3, MELK, EPHB1, CDC20, DBF4B, INHBB, CDCA8, BPI, SHFL, NASP, BCL2L2-PABPN1, FANK1, WDR62, SORCS2, TSPAN10, NUSAP1, RMI2, SLC6A9, RFTN2, USP1, H3C13, CFAP263, SLC25A40, KPNA2, SLCO2A1, LRRCC1, PBX3, ZNF367, IRF8, GOLGA6L4, PIF1, H3C15, MBD6, NACAD, IQCC, ZNF695, MYB, CRIP2, FIGNL1, RADX, C5orf34, DEPDC4, PLBD2, MCM6, C8orf88, HCN2, FIRRM, C2CD4A, CDKN3, PLXNB3, FBLL1, ITPRIPL1, CA8, POLQ, SGO1, LRRC45, CTNNAL1, H2AC17, CD200, TACR1, G2E3, EXOSC9, HMMR, PITPNM3, ZNF704, ECM2, H3C2, ST6GALNAC4, ITGB3BP, SPDL1, TOP2A, RUMY1, LENG9, LRTM3, DCLRE1A, HMGB1, PTGES3L, ADCY4, RIPOR1, TACC3, GINS4, EZH2, KCNJ6, NXPH2, MYO3A, RUMY2, ZNF85, DNMT3B, RHCG, GPR132, CXCL12, H4C12, TCEAL2, KIF22, EXPH5, TMEM150A, HMX2, LOC122539214, LRR1, CENPW, MMS22L, STARD8, HAS2, CPAP, MCM4, COL1A2, MCF2L, SHISA3, C2orf69, TMT1A, CDC42EP2, BARD1, LHX2, GPR19, UHRF1, NRM, AADAC, CHEK1, IGFBPL1, NDC1, H2AC19, CBLN3, DHRS12, ARHGAP11A, KIF11, JUP, TMEM107, CBR3, TGM2, CDK5RAP2, KLHL35, HIRIP3, SLC7A8, RUMY4, MAD2L1, MAPRE3, BUB1B, H2AC14, PCDH17, KCND1, HR, IL4I1, H2BC18, AHNAK2, MCM10, MAGED1, NUPR1, L1CAM, PAQR4, SLC16A4, NUDT15, MAL2, FREM2, ARHGEF39, C5, CDKN2C, NUP155, LRRC32, CEP43, ECT2, KIF20B, ISLR, CDK1, BIRC5, UGT1A6, NCAPG, BRCA2, RHNO1, MMP9, GPR153, KNTC1, H2AZ1, CELF6, TTK, LPAR4, ANP32E, SLC17A7, CDT1, SOX21, ATAD5, KCNF1, LOC389831, EGR2, EMC9, FBXO43, SPIN4, PACS1, CENPH, ADGRG1, CENPU, ZNF230, DEPDC1, EEIG2, HELLS, MNS1, MRE11, CILP2, LNP1, MYBL2, TPRKB, H4C9, EEF1AKMT2, H2BC10, PNPLA3, MPP4, CCKAR, TMEFF2, ENPP1, LOC122455342, TUBA8, CUZD1, MEGF8, MYBL1, CDCA5, FZD5, DLGAP5, PADI2, CCNB1, NEURL1B, THBS2, CIP2A, PNN, IGFBP5, LZTS3, VRK1, TCF15, PARPBP, HSPB8, H2AC4, PKMYT1, GPR137C, C21orf58, BRIP1, H4C1, CKS1B, CLDN10, DDIAS, PTP4A3, KIFC1, CIT, MYL9, ALDH1L2, SMC4, UBE2T, NSD2, ANLN, BLM, SYK, LSM6, MMP25, ATP2A3, FGF14, TSPAN18, RAB39A, SLC27A1, SKA2, KIF26B, ANGPTL4, WFDC1, KIF18A, LMNB1, ASIC2, DEPDC1B, GMIP, FAM111B, GINS3, SCLT1, ZACN, COCH, CENPN, GPR87, MEIOB, NICOL1, CCNB2, TCF19, UBE2C, PRTFDC1, ZNF878, LAMB2, MZT1, BUB1, H1-4, PTGER1, APOBEC3B, C4orf46, NMU, ERCC6L, NR2C2AP, SNX22, RANBP1, PTRH1, H4C11, RHBDF1, CASP8AP2, SSC4D, PRAC2, TYMS, NUCKS1, MYH15, COL1A1, MOV10L1, CDC42EP5, CHCHD10, C1orf21, RAD54B, ZIK1, TMEM132B, CLVS1, SAXO6, NUP62CL, GLDC, NOTCH3, CCDC15, MCM7, MAPT, GABRA4, DUOX2, ADAMTS14, IGFBP3, TMEM59L, NCAPD3, CDC45, FOSB, SAP30, HYLS1, XK, GEN1, HAND2, RAD54L, RASEF, ZWILCH, S100A3, SP4, RSPO3, KLHDC7B, EHD3, ABCA7, DYSF, CDRT4, CHRNB2, PDLIM4, IL32, WARS1, SRSF1, SMS, FAM111A, FNDC1, HASPIN, TEX15, SLC47A1, NPIPB4, KNDC1, ZIC2, PLAT, CENPO, NOS3, CHAC1, DIAPH3, PLCL2, OTULINL, FTCD, KDM6B, GMNN, DSN1, CKS2, CENPC, FSTL3, SLC2A10, UPF3B, FPR1, DCLRE1B, H2BC9, CCDC138, ASPHD1, AGBL3, H2BC26, ABCD1, EME1, SYNE2, CDC25C, ASIC1, CLGN, UBE2S, ARL6IP1, CENPA, TRPC6, GPR68, NCAPG2, IL34, CEP295, COL5A3, ARHGEF26, FAM76B, CA3, GINS2, BORA, GPR173, AHDC1, TYMP, CTSV, GALNT9, KIF14, NDC80, RPS6KA5, CKAP5, BET1L, H2BC17, POLD3, ZNF726, TEX30, MYEF2, EMILIN3, H2AZ2, SCML2, SPSB4, KDELR3, SLF1, TDO2, CACNA1C, ACBD7, ESCO2, TMOD1, CLIP3, ZNF519, HHIPL1, E2F8, SACK1D, CEP78, ZNF680, NCAPD2, KRT34, H2AC12, BUB3, POC1A, SHANK2, RFWD3, ACHE, APLN, HNRNPA2B1, SLC18A3, UGT1A10, TRIM46, OBI1, AGRN, CHPF, CDCA4, LRRC75A, DEK, CDK15, ZNF681, PCDH1, BCORL1, KNSTRN, H2BC12, STK32A, NEIL3, CRYZL2P-SEC16B, PRR11, ZNF93, H2BC14, MCM8, EVI2A, TCP11L2, BBLN, SELENOM, KCNC3, ATP6V1C2, TCIRG1, IQCN, PCDHGA8, RECQL4, H4C15, POLE, H1-3, MCM3, HMGN2, H3C7, RNF207, CEP135, H2BC7, TRIM59, H1-5, KIF18B, MEIOC, ZNF273, RFX8, STMN1, TTF2, CALML4, YBX2, H2AC21, GIPR, H4C8, USP2, FANCD2, TEDC2, FANCB, MCM2, PCNA, CHAF1A, LBR, TK1, CENPQ, TICRR, PTTG1, H4C4, CHEK2, RNASEH2A, IQGAP3, RACGAP1, XRCC3, CDCA7L, ZNF837, CDK2, MISP, ZNF469, RAB39B, ATAD2, CNTRL, RAD21, CREG2, C1RL, FAM43B, SUV39H2, TM4SF18, GGH, SERPINB2, MYO15B, NUP210, ZNF300, SKA1, TEDC1, CEBPD, RPA3, GPR85, VSTM2L, ZNF90, TP73, FEN1, TXNDC16, TMEM106C, CHAF1B, AARD, NUP107, SCO2, ALS2CL, E2F1, HSF4, ASS1, H4C2, CKAP2, CDKN1B, DENND6B, RBBP8, FAM222A, CENPI, CGAS, REXO5, ABCA1, LRRC24, H2AC18, TPPP, MCUB, H2AC25, HUNK, SUN2, CENPP, HAGHL, HMGB3, TMEM97, ITGA11, SFMBT1, IGDCC4, KIF20A, CREB3L1, LLGL2, THBD

Column: media-2.xlsx-TNO_24h_740_true-index; media-2.xlsx-TNO_24h_740_true-identifier
Caption: genes compared to the treatment of 20 nmol/L trametinib or shPTPN11 (Fig 2I and **Table S2**)
Genes (614): CSTA, SUCNR1, CORO2B, CXCL12, LGALS9, RERG, FBXW10B, IL21R, CD38, GPM6A, GAS1, VGLL3, COL2A1, CPED1, APOL6, IL1A, SH2D1B, OLIG3, KRTAP1-5, PCDH9, CYP1B1, XKRX, IFITM1, SIDT1, RAB11FIP4, FRY, CHURC1-FNTB, GLDC, RAB3B, IRX1, FAM13C, SEMA6C, ADRB2, BMAL2, DNAJC15, SPRED3, NPTX1, UGT1A9, KIF26B, MOXD1, CLDN4, FPR1, COL17A1, LRRC7, INHBE, VEPH1, ANGPTL1, GPR3, RAB37, EPHA4, CPZ, GREM1, NNMT, TM4SF18, CACNB2, HOPX, STEAP1B, FOXA2, VASN, WWTR1, MYO10, MTUS1, VIP, GRPR, ANXA8L1, ACTR3C, PRICKLE1, APOL1, WNT2B, E2F7, ADRA1D, ARHGAP28, CXXC4, C1orf21, KLHDC7B, ADRA2A, AOX1, HPGD, PPARG, ODAD2, ADM2, RASSF9, CHAC1, ZMAT4, CDK17, TM4SF19, PLGLB1, ASDURF, ADAMTS16, FAM167A, SESN3, DMGDH, PLXDC2, DDIT4L, LOXL4, NKAIN4, CCN1, AGTR1, ABHD8, CH25H, CHN2, FST, SLC12A8, PCDH17, CNR1, SLC14A1, CXCL6, RSPH10B, LY6K, FAM117A, FZD8, C1S, GASK1B, CFAP54, TFPI2, ARPP21, ANO1, CD274, SOX9, CALCA, ATOH8, STX1A, NXN, ACKR3, MLANA, RIMS4, LPAR5, AKAP12, GABRA4, MROH2A, JUNB, PLEKHA6, FUT8, ANTXR2, VWCE, CRISPLD2, MMP11, TMEM63C, BMF, ALPG, APLN, KRT34, NEXN, PDCD1LG2, MOK, CCDC110, SLC15A3, PCDH18, COL15A1, ITIH5, BTN3A3, MMP16, NECTIN3, NANOS1, ASS1, RGMB, HHIP, CDCP1, KRT79, EDN1, FOXS1, TM7SF2, LUZP2, GUCY1A1, ECSCR, HSP90AA1, PKNOX2, KRTAP2-3, MN1, IL34, CILP2, KCNE5, TUBA8, LRATD1, MCF2L, ASPHD1, SRGAP1, DUSP5, LGR4, NLRP10, VSTM1, LLGL2, TMEM71, COL3A1, TMEM35A, ADRB1, PLAU, PAPLN, SYT12, CEBPD, UGT1A8, CPEB2, HTR1F, APCDD1, ANGPT2, MASP1, UBASH3B, RBM24, FOSL1, CD44, FADS2, LPAR2, SLC2A12, PLXNA2, PTX3, PCSK9, SEMA6D, EVI2A, SMIM32, CHRM2, PRUNE2, NPAS3, TMEM184A, PCYT1B, DUSP4, GK, DPF3, ALDH3B1, RARRES1, ADAM12, FOXD1, LAMA5, ALOX5AP, MGP, TMEM37, SIGLEC15, RSPO3, RXFP3, WNT6, GBP1, DGKB, DNMBP, FGF5, TPD52L1, NEFM, SOWAHD, SERPINB2, GRB14, ADAMTS13, GEM, ACTBL2, HBEGF, MYOCD, TCP11L2, ABI3, ZFPM2, ZNF503, TMEM198, MAP3K5, CLUL1, SHC4, SEMA6B, NCOR2, HOXD3, CADPS, ETV4, ZNF423, CDH4, RAB39B, FABP4, CAMK2N1, PHLDA1, NTSR1, SMCO3, GRIA1, FOXP2, MMP24, C1RL, SAMD11, POU4F2, KCNK10, XDH, PRRX1, MOSMO, HOXB8, ABCA7, GFRA1, CYB5R2, LRRC8C, SMURF2, CBLN2, MMP1, ANOS1, BMP4, RFTN2, DOCK4, WNT11, PTPRZ1, FCRLB, EGLN3, CYP2S1, HMGA1, ZNF608, FAM180A, SALL4, SLC5A3, MYCT1, PPP2R2B, B3GALT5, DRC2, SULT1B1, GDF5, PSMB9, PITPNM3, IL33, LRTM3, AK5, SPP1, ADAMTS18, NCEH1, FLG, CCDC33, ADCYAP1, FOXG1, GAS7, FMN2, ZNF177, CSDC2, TGM2, SLC28A3, KCNK2, KCNQ3, CXCL1, DSCAM, ELSPBP1, CEP170, TGFBR2, DIO2, CCN5, MSC, ZNF467, BEGAIN, HAS3, ISM1, MLXIPL, SH2B3, CCDC9B, SLC27A2, SAMD3, TAFA2, MGLL, DMRTA1, NPAS2, NLRP3, STC1, SFRP4, TMEM156, PCK1, FNDC5, DUSP6, STAT4, SDCCAG8, PLCB1, CYP26B1, SMAGP, C4B, TLL1, ECM2, SSBP2, BST2, CXCL8, FGF1, FER1L6, LUM, MEIS2, TGFB3, ITGA10, NPBWR1, SLC20A1, KCNF1, NUAK1, ROR1, DCLK2, CITED4, LMO2, HIVEP3, SMIM10L2A, COL13A1, SH3TC2, RDH10, TMEM47, MGARP, HDAC9, CREG2, SERPINB7, ESM1, LONRF2, UGT1A7, PLXNC1, ABTB3, FIBIN, TMEM132B, S1PR1, TRPV2, RASGRF2, SPHK1, TGFB2, HLA-DMB, LOC107983987, LPXN, SCUBE3, TCIM, IGFBP3, LBH, AOAH, GPAT3, CXXC5, COL14A1, MAF, CHRNA6, UBA7, PDE1C, EMP1, NETO1, PDGFRB, SERPINE1, POU2F2, GABRB2, SEMA3B, SCG5, MISP, EYA1, RNF152, CNIH3, WNK4, ITGA2, PTGIS, SYBU, DRD2, LGR5, PTPN22, BCL3, RGCC, FILIP1L, ACOX2, KRT15, CCKAR, PDE1A, DCN, BMPER, BCAR3, SLAMF7, CDH12, RIPK2, DRP2, PKDCC, LCTL, MAFF, MPP4, PCDHGC5, ALDH1A1, SOX17, MOV10L1, INHBB, PPM1H, CA11, ESRP1, CRABP2, HHIPL2, TMT1A, SEMA3A, NPNT, TFAP2C, NPPB, PADI2, RP1, KLF6, TLR3, LRIG3, VAT1L, WDFY2, IQCJ, KLHL24, GALNT15, STEAP1, KCNQ5, EPPK1, SHISA3, ABCC9, LOXL3, SEMA3C, INSYN2B, BAALC, GLI1, MATN2, STARD5, VCAM1, CKAP2L, PLAUR, SBSPON, NT5E, SEMA3E, SKA3, PDE5A, UGT1A1, ELF3, NDP, CDH7, SSC4D, PHLDA2, SEMA7A, TMEM215, BORCS8-MEF2B, CRHBP, GPR143, DACT1, LPAR1, UGT1A10, PRSS35, IFIT2, EGFR, SULT1C2, IL11, SULF2, SRPK3, EGR2, MMP10, MEGF10, RGS4, IL1B, TRHDE, PKIB, RFX8, KANK4, SPRY2, NUPR1, RASL11A, ARHGEF28, SPRY4, SOX3, HHEX, RIPOR2, UNC5B, PCK2, MMP13, CALB1, CFI, ABLIM1, FBXO32, LDLRAD4, METTL24, ADRA1B, IGFBP1, ARHGEF5, NABP1, SECTM1, LRRC32, PLCL2, TMEM200A, ARHGAP22, ANK1, SLC6A9, DDIT4, ITGA11, BMP2, ADGRB1, SELENOP, UGT1A6, CCND1, HMGA2, KIAA1549L, PIK3IP1, TMEM158, PRDM8, TRIL, PROC, DEPP1, ALPP, TRPM8, HS3ST5, SYNPO, MYO7B, FRMD3, MYEOV, TLE4, MARCHF4, PLPPR3, VASH2, DHRS3, COL8A2, TSHZ2, PLCH2, SFRP5, SLC22A23, CNTF, FLRT3, TAGAP, LRRC2, BAMBI, PBX1, PLAT, TM4SF1, ITPRIP, WDR86, TMEM119, STK32A, GSAP, XAF1, MYH15, PLXNA4, SIPA1L2, KCNJ2, RNF182, ITGA6, GPRIN2, PARP9, ETV1, BDKRB1, LURAP1L, CUZD1, EPHA5, NR3C2, HOXB2, PLAAT4

Column: media-2.xlsx-T_R_24h_2503_true-index; media-2.xlsx-T_R_24h_2503_true-identifier
Caption: genes compared to the treatment of 20 nmol/L trametinib or shPTPN11 (Fig 2I and **Table S2**)
Genes (2095): FAM111B, GINS2, HAUS3, CPA4, FUT8, KIF21B, PASK, E2F8, FILIP1L, NUP107, FANK1, SPRY1, STARD5, H4C12, SNRPB, HMCN1, PDZD2, SLC4A8, C1S, VSTM2L, CDCP1, MYO7A, KLHDC7B, COL11A1, DPYSL5, NOG, RIMBP2, PLD3, IGF1, PARP14, TMPO, FAM20A, PLEKHA4, RARG, C1QTNF1, UNC5C, HNMT, CPAP, KCNF1, COL5A3, TAGLN, DCLK1, IL1R1, C1orf21, CCDC34, SLC44A3, JARID2, CD248, GHR, PDGFRL, MYH14, BCL2, CCNB2, FOXD1, SBSPON, SOX4, KCNQ5, CYP2E1, ABCC9, LRP2, RUMY4, SMURF2, ASS1, SERPINA3, H2AZ1, ALPG, SYT9, CDK2, KIF2C, CEP97, DBF4, H3C1, FOXO1, NEMP1, NREP, CENPS, NMU, PCDHGB7, IL1B, HLA-DOA, ASIC1, CES4A, DYNC2I2, TMEM102, TP73, UBE2C, CYTL1, H2AC25, CILP2, OIP5, TCP11L2, LMNTD1, VAV3, BARD1, ARSD, P3H4, PCDHB4, MTBP, PLAUR, MUC1, CD36, METTL24, H4C2, SLC2A12, CLSPN, CGAS, H2BC15, ZNF551, BBOF1, H2BC11, HOXB2, RIPK2, LARGE2, EYA4, ADTRP, NCAPG, CSDC2, H3C12, LRRC61, TMEM37, PPM1H, OLIG3, E2F1, ACYP1, GDPD5, ADAMTSL5, PLAAT4, TMEM198, FIBIN, HAUS6, FNDC5, FRAS1, HMMR, MTFR2, ADM2, DNAJC12, FOXG1, MXRA5, CEP135, CCNA2, DOCK11, PRKAR1B, LRP1, NPPB, BHLHE40, ANXA4, NKAIN3, POLA1, CLEC4G, RBL1, CALCA, MAF, ADAMTS14, SREBF1, FANCB, MAP3K5, ZNF467, SIX2, NSD2, RDH10, ADRA1B, NDC1, FSCN2, CCDC77, ESCO2, GLI1, PTPN13, FSTL3, PALM3, LCORL, IL4I1, LEFTY1, DNAJC15, H2AC13, KIAA1671, SPTB, SOAT1, ZNF704, H4C1, CCHCR1, IFITM3, MGME1, SLC8A1, SH3BP5, LRRC24, NDE1, BST2, CCDC14, RFC5, ISL1, SPDL1, E2F2, FANCE, CENPV, NSMCE4A, ASF1B, PCDHB16, CLMN, KIF14, CTNNAL1, TUBA1B, LRRC7, MANBA, ELFN1, AUNIP, SERPINB1, IGFLR1, GREM1, FLT4, SMC3, H2AC11, IFITM10, PCSK1N, CCNF, HAUS8, RUMY1, PTTG1, MTHFD1, GAS1, AKR1C1, DHFR, USP37, GPRIN2, HAUS5, SHCBP1, DONSON, DPF3, DSE, DDIT3, PRR11, GDF6, ZNF425, ADRA2A, GMIP, SLIT3, TCHH, H3C10, DUSP15, ZSWIM5, MYL9, SCG5, MSH5, LGALS3BP, HAND2, TOR4A, CLDN4, ALOX5AP, DEPP1, APOL1, DCLK3, KIF24, IFIT2, MKI67, EXOSC8, LONRF2, NT5DC3, VRK1, STON1, EMP2, TYMS, ANKRD36B, IL1RAP, FOXS1, HAT1, TDO2, ZNF610, KREMEN2, NPNT, CLGN, ZYG11A, NAP1L3, SLC8A3, RCN1, ROGDI, INHBE, BRIP1, IL21R, CERS4, MYEOV, DCLRE1A, LPXN, TENM2, RBM24, TNFSF11, FAT4, H1-3, RAD54B, TSPOAP1, NDP, CENPK, MIS18BP1, CNKSR2, POLE, MSH6, NRG1, ARSG, IL24, CD44, RNF138, TGFB2, CEP295, RGS9, BAMBI, PCDHGB6, EFNA1, TAGLN3, TRPA1, NUP205, EXO1, UGT1A8, HLA-DMB, H3C8, CEP57L1, GPD2, DMRTA1, SPAG4, CBS, OBI1, SGCG, ZMYM1, ZIC5, TMEM140, MFSD6, SLC13A5, CLUL1, RIMS3, CHRNB2, TJP2, CDCA5, YIPF2, TBC1D8B, TFAP2C, LEAP2, NABP1, AMZ1, ALDH3B1, F11R, RAB19, WNT2B, UPK1B, OTULINL, EBF1, UNC13A, RAD21, HMGB3, VAT1L, UBE2L6, RFC4, ZWILCH, MCM2, LSR, MCM8, FAM222A, FBLN2, PKMYT1, H4C3, GALNT15, BUB3, DTYMK, ARHGAP22, ANP32E, RAD18, PPIF, CAMK2N1, MOK, KNL1, TMEM178A, STAT3, NIF3L1, SCML1, MMP16, TMEM106C, ST8SIA4, RRM1, DOCK4, CMKLR1, PI16, RAB38, VSIR, CADM1, FLI1, STMN1, ATP9A, TIMELESS, SIDT2, FADS2, SFRP5, IL34, CTSV, GBP1, NR3C2, PROC, ZNF367, GRIA1, CAV1, MFSD2A, KPNA2, ITGB3BP, HMOX1, SH2B3, SPRY3, DDIT4L, LOC107983987, KRT16, TUBA8, CCDC33, RAD51, LMNB1, TPX2, E2F7, CKS1B, CDK1, EGR2, PIK3CG, HOXD1, NUPR1, PLK4, COL14A1, PNPLA3, FBLL1, NUP50, CKMT1B, SCML2, SPOCK2, WNT2, HERPUD1, PCDHGB1, CYB5D2, CYP1B1, PLA2G7, LGALS9, TMEM184A, BRME1, FGF1, CCKAR, NKAIN4, SIDT1, SOX17, ST6GALNAC1, TMEM74, IL32, RPL39L, CENPH, PCDHB15, PPP1R3G, TACC3, KCND1, ADGRE2, EPAS1, TACC1, SGO1, VIP, H2AC20, SHMT1, C4orf46, MSC, CHMP4C, CD274, HR, BTN1A1, GBX2, SYNE2, KATNAL1, SOWAHD, ELSPBP1, NID2, PAX7, EID2B, PDXP, TBC1D19, ABL2, PCDHGA4, CCDC110, CABP7, ADAMTS10, SAAL1, PDLIM1, H2AC12, TMEM47, H1-5, WT1, H4C15, TMOD1, PRDM8, VSTM1, CRB2, FAM24B, KCNG3, PAPLN, TMC6, NYNRIN, RFTN2, PIK3C2B, PSMB10, HSPA14, EMID1, KLF8, WARS1, ZNF878, CEP128, KIRREL3, PDE5A, H2AC14, CRABP2, TRPC6, EPS8L1, GPR173, CACNA2D2, TGFB3, NECTIN3, H2AC15, FGD6, H2BC21, CKAP2L, SATB1, H2BC14, PLCL1, EXO5, COL16A1, DIO2, EXOSC9, MMP2, KCNQ3, CHTF18, HHIP, NEFL, CHRNA6, LRRC2, ATAD2, SLC5A3, ERFE, POSTN, ANGPTL1, ABLIM1, ARHGEF5, IRF8, PIK3AP1, FANCG, C2CD4A, TNFRSF9, ABAT, COL17A1, LBR, HES5, DHRS3, WSCD1, TRAPPC6A, ZNF530, H3C2, CACNA1B, CENPQ, MCM5, ERLIN1, EED, CTH, ASRGL1, FANCL, DBF4B, SMIM32, PLIN4, DOK3, CDC42EP2, ME1, TP53INP1, FOSL1, SP6, BET1L, ZNF503, GLDC, APOBEC3G, ZNF273, UNC5B, NIPSNAP1, SQSTM1, HAS3, TMEM215, UBA7, H3C15, PTK2B, STMN2, SKA2, CPEB2, ZIK1, NATD1, GPSM2, HSP90AA1, SEMA6D, ARHGEF28, ARL6IP1, RRM2, BMF, L1CAM, FAM13C, AGPAT5, SCARA3, CLEC2B, ADRA1D, LOXL4, RAD54L, TMEM201, ANKRD13A, PCDHGB2, MCM7, ISLR, TLCD2, PTGES, MKNK2, ULBP1, CFAP54, SCUBE1, ALDH1L2, KCNK5, ADAMTS18, SYNJ2BP-COX16, RIBC2, ARL6IP6, FER1L6, IL11, DCLRE1B, CENPN, AQP3, LPAR1, PPARG, ZNF469, CA8, RCC1, TLNRD1, ITGB6, EDIL3, WDR72, PCDHB9, SLC22A3, DSCC1, STC1, NEFM, GINS4, SLC29A3, AGTR1, KIF23, PSMC3IP, EZH2, ZCCHC24, PCDHA2, DDIT4, GLIPR2, SLC14A1, TUBA1C, VEPH1, ABHD4, SAPCD2, POLE2, P2RX4, TSPAN8, GABARAPL1, VASH2, MLANA, HAP1, GALNT9, IFITM2, H2BC4, GPRIN1, SHROOM3, TSHR, SYT8, WWC1, STX1A, CDC7, HYLS1, ELF3, SIGLEC15, MXD3, CENPP, ARC, IFT43, CARD16, ADAMTS13, RIPOR2, AURKB, RAB39B, KDELR3, PCDHB10, SKP2, SLC43A3, CENPX, SEPTIN6, PLAAT3, LY75, MRE11, ABCA7, ORAI3, SDSL, MAGED1, NPTX1, BTN3A1, PRIM1, NLRP3, H2AC8, IGFBP1, SNORC, SUZ12, FTL, NT5E, PAQR4, PLXNC1, TMEM217, DNAH12, FANCA, NUP210, G2E3, DNASE2, MAGED4B, MAP2, H2AX, PTGS2, FMN2, ATAD5, PGAM2, TMEM139, AHDC1, DMD, ADCK1, STK38L, ATP6V1C2, IGSF10, TMEM156, SLCO4A1, NRXN3, SMIM10L2B, ARHGAP11A, GSTCD, BDKRB1, LRRC32, KIFC1, SERPINB3, CHAC1, FAM8A1, KCNJ8, CACNA2D3, ADAMTS16, OLFM3, CYGB, CEMIP, DSN1, SYTL1, CTSO, SHISA3, LOC122539214, FIRRM, KRT81, WDR86, IFITM1, DSCAM, PKP2, PDK4, TNFRSF19, GRIN3B, PSMB9, EPB41L3, CENPE, CEP55, PABIR2, TRANK1, LCT, MT-ND6, CEP170, ETS2, OPRL1, HAPLN1, IDO1, INCENP, TLL1, PDSS1, SACK1D, H2BC9, HMGA1, DNMT1, HSF4, ANKRD37, ALS2CL, CDK17, EPHX1, PBK, MOV10L1, H2AC19, ARHGAP33, DUT, NUDT1, PRC1, SULF1, FLRT3, TPPP, MSH2, SIPA1L2, SHFL, EPHX2, CYP2A6, DYSF, SALL4, ZNF726, LDLRAD4, TMEM119, STEAP1, APOL6, ADCY4, KCNK6, TLR3, CCNE2, PLEKHA6, FAM86B1, ZGRF1, AKR1C3, WFDC1, MACC1, CENPA, RTTN, CD83, HEG1, FOSB, ZFYVE1, BEX2, SFR1, PPP2R2B, KIF26B, NCAPH, GPR19, GXYLT2, NRM, SMTN, PRSS16, TSC22D3, LIN9, TNFAIP2, POU4F2, CCNB1, MZT1, BUB1, TMEM178B, CSRNP3, FAM167A, PLEKHG1, B3GALT5, GAS2, QRFPR, NCKAP5, MAGEL2, ZNF90, STARD8, ZNF114, LIN54, CDCA2, XAF1, ASTN1, WDR90, LIPA, AADAC, FOXP2, SECTM1, UNG, RNF152, FCER2, WNT10A, CXCL8, LLGL2, KCNJ3, PKDCC, DRAXIN, MN1, CYP26B1, ADAM12, PTPRO, SLC29A1, MISP, SCN2B, SLC15A3, KCNC3, AGRN, SPX, LPAR5, MBOAT1, H3C7, IQCN, RHBDL3, DHCR7, KLHL24, HOXB8, EML1, IGFBP5, RNF43, UGT1A6, SVIP, ITPKC, KDM6B, TM6SF1, TRO, ARID3B, TMEM71, PBLD, FBXO32, CSE1L, FAM117B, HEATR5A, DEPTOR, FBXO2, ARHGAP11B, ADRB1, SERPINB7, GPRC5C, ORC6, CASP8AP2, SYNGR2, ASPM, UAP1, RTL3, TJP3, C12orf75, SEPTIN4, SCG3, ECSCR, CCL5, TXNIP, PRAC2, ASPHD1, XKR7, LRRC8C, SOX9, IQGAP3, LPL, ARHGAP9, GPAT3, C9orf40, PBX1, DEPDC1, NOS2, SPP1, MAP3K8, KCNK2, A1BG, SLC35G2, MYO19, COL8A2, ANXA8L1, ANGPT2, SH2D3A, BOC, SYNPO, NPY4R, DKK2, RANGAP1, ADGRF1, SIX5, CDH7, SH2D1B, RASSF9, SYBU, LOXL3, SASS6, PPARA, KSR1, SUV39H2, ANK2, CGB3, ESM1, TYRO3, H2BC8, RNF157, MCC, DHRS9, LRRC45, NOTCH3, RGS5, HMGA2, TM4SF18, SLC41A2, MT2A, PRRG4, CYP2S1, TSHZ2, AMTN, FABP4, STRIP2, CDH4, CPLX1, NUAK1, IRF4, TRPC4, SPIN4, TUBB4B, HMX2, SLC8A2, TONSL, NCAPD2, ESRP1, RBP1, SEMA3E, CHAF1A, SFRP1, CALB1, MCM3, NRG4, CDCA7, H2AC4, SPRED3, TFPI2, ITGA6, ARHGEF3, DTL, KIF18B, CACNA1C, PKNOX2, NUP155, ZNF423, FBXO5, PHF7, CCSAP, TAMALIN, ALG10, SYCE2, FN1, ABCA8, TNXB, SLC25A10, UBE2T, RSPO3, DTX4, PTGER4, JPH1, GAA, ANKRD24, BEGAIN, CNR1, H2BC12, PKN3, MMP25, MAP6, GLYATL1, RASA2, ICAM5, MMP13, PPP1R3C, LUM, SEC16B, ANTXR2, PDGFRB, C11orf71, LRATD1, TMEM171, H2BC10, INSYN2B, POLA2, SULF2, PLXDC2, RGL1, STRA6, C2orf81, NCOR2, PLPPR2, PITPNM3, CREB3L1, DDX11, H3C13, TDRD12, NGEF, PIMREG, UGT1A9, TSPAN11, DLGAP5, ZHX2, B3GNT9, H4C9, RHNO1, JAK3, PRR18, COXFA4L2, VCAM1, SLC20A1, PLCH2, MAGED2, APOL3, COL1A1, KNTC1, RPS6KA5, EPHA5, SLC2A10, OSCAR, GPC1, ARHGEF39, ETV4, UGT1A7, PKIB, PADI2, BORA, SUCNR1, GINS1, RASEF, ARHGAP29, POC1A, TOPBP1, CPED1, H1-6, TOP2A, DEPDC1B, NOTCH2NLB, TMEM45A, MAMDC2, STARD13, CNNM2, ZNF396, CIMAP1B, WDHD1, EPGN, SOX3, GRAMD2B, PLA2G4C, STK32A, CASP1, GARIN5A, PSAT1, H2AZ2, PRKAR2B, PCYT1B, CRYBG1, SLC27A2, CENPO, SAP30, TEDC2, H3C4, YBX2, APOBEC3B, NRIP3, KIF4A, H2AC17, CDKN2C, PRICKLE1, OLFML2A, ISM1, RAB11FIP4, WNT6, H2BC26, MYB, EEIG2, ACP7, GAS2L3, RUNDC3A, ACAP1, APOL2, MMP28, OLFM2, CRIM1, GABPB1, IGFBP3, SPSB4, FGF5, CEP78, RUMY3, SLC25A40, SFMBT1, TMEM237, MAMLD1, CHDH, TMEM107, NCAPD3, SEMA4G, SULT1A4, RNF207, COL3A1, ANGPTL4, BCL3, MMP24, LIPE, SANBR, SLC9A9, COCH, LRRC20, POLR1G, POU5F2, MYH15, DDX39A, ROBO1, LHPP, MAFF, JPH4, CLSTN3, TRAF2, RACGAP1, P2RX6, TFAP2B, TMEM97, APCDD1, TRIM16, HROB, NPB, WNT11, GINS3, EPPK1, TMEM150A, CFI, ACYP2, LRTM3, ACOX2, LAMP3, ICA1, AOAH, RINL, JPH2, PLEKHH1, MTUS1, ABCD1, LRRC17, COL9A2, CGB5, GPR3, BTN3A3, REXO5, MYO15B, MMP11, SLCO1B3, PCDH1, RGS16, NT5C3A, CA11, PCDHB12, GRM1, GPR137C, IDUA, CLEC12B, RFC2, HIRIP3, C2orf69, PRUNE2, ZNF714, FAM180A, EHD2, ZNF595, KIF15, CNTROB, JAKMIP2, MROH2A, MCUB, CD74, NR2C2AP, GTSE1, CENPS-CORT, RMI2, FABP5, MAPT, MND1, BIRC5, LUZP2, NFATC2IP, GRN, WNT16, PLK2, XRCC2, PSRC1, MMP15, CDKN3, IL6ST, PCDHB3, CDKN2D, POLD1, CBLN2, LRATD2, ARMH4, GABBR2, TRHDE, DMGDH, DHRS12, TRIP13, DNAJC6, UGT1A1, CENPF, SULT1B1, CTPS1, SLC18B1, PBX3, CDCA3, RELL1, CCPG1, PRTFDC1, CLSTN2, GCNT1, GPT2, AK5, C3orf80, PCK1, CKAP5, DNA2, ZNF608, PLA2G6, RHOU, MASTL, MEIOB, SCN3B, SMYD4, PRKCG, UBALD2, LURAP1L, KDM5B, THAP10, PIERCE2, H2BC13, YPEL5, CMC2, KLF4, CHST1, PLCD3, ABHD8, KLF6, APOBEC3F, RASGRF2, SEPTIN3, EMILIN3, PSD, OLR1, TRIB3, BRCA2, HACD4, SRPK3, SH3TC2, CDC25A, CHRM2, ADRB2, ITGB4, EBI3, GPRC5A, ESRRG, ORC1, DUS4L-BCAP29, SLC6A17, CENPI, ABI3, EME1, SLFN5, CXXC5, ITGA9, SAMD11, NPBWR1, SH2D5, DACT1, IL15RA, BMP1, PSIP1, RPA3, FBXO6, ANKLE1, HSPB8, VIPR1, LRMDA, H2BC17, TRIL, MPP4, RARRES1, ODAD2, TTF2, DDO, MRC2, RGPD1, L3MBTL4, CNTRL, PRRX1, AGBL3, TMEM158, TMEM200B, TYMP, AURKA, CD38, MYO3A, KIF1A, MYLK2, GPR35, FANCI, H1-4, ZIC1, ACRV1, ABCA9, LY6K, SYPL2, FOXB1, ILDR2, MED30, TBC1D31, NUSAP1, CCND1, CDH12, PITX2, HMGB2, NDC80, NUP62CL, EPB41L4B, ARHGDIB, PCDHGB3, FKBP14, TNFSF15, GPR143, ZNF695, SLC16A4, FGL2, CFAP20DC, HCN2, RFWD3, THAP8, PRSS35, FLT3, BLTP3A, ETS1, JUP, SLF1, DNMBP, ABCA1, TMEM200A, CDC6, SPAG5, MOSMO, SLC6A9, MXD4, GLIS2, PLXNA3, CALCRL, CIP2A, THBS3, NCEH1, TCF15, SERPINB4, ABCA10, HJURP, IGFBPL1, PYCR1, METTL4, ARID5B, ITGA11, FRY, ATP8A1, SLC7A8, H2AC7, LRP1B, BTG2, COL15A1, MAD2L1, TIPE1, FRK, SULT1E1, FOXM1, SMC1A, TEX30, ZNF681, MGARP, CHEK1, MCM4, CENPL, CCT6B, KIF20B, FJX1, GLYATL2, SRGAP1, MT-ND5, LHX2, LRR1, POLQ, DLX4, PRMT8, SLCO5A1, TAGAP, CKAP2, SEMA7A, CHCHD10, CCDC18, COL13A1, RAD51AP1, SKA3, FAM110A, ARRDC4, FAM81A, SYTL4, KCTD9, UBXN10, ATP2A3, CCDC150, IGDCC4, CLIP3, C1QTNF2, CH25H, CCDC50, PAPPA2, IL17RB, PCDHA10, PIK3IP1, NUDT15, TIPIN, MFSD1, RPA2, KLHL14, MNS1, SELL, BUB1B, ERCC6L, TCN2, CDC20, CDC45, ACTR3C, IGF1R, FEN1, FAM110B, MTCP1, BACH2, DNMT3B, ST3GAL6, LAMA2, CDT1, NKX2-4, GUCY1A1, SIRT4, TOM1, TMSB15A, CDH20, TAF5, PCK2, RASSF6, LRRCC1, IQCJ, C5AR1, MBNL2, FBXO48, SERPINI1, GSE1, XKR5, FMOD, DRGX, PLPPR3, SSC4D, HKDC1, PPAT, PODNL1, PTN, ANO1, NETO2, CPZ, IMMP2L, CCN5, PRDM6, DMRT1, TCF19, IFI35, COMP, APLN, TPD52L1, FKBP7, G0S2, HMX3, CRYZL2P-SEC16B, CFAP263, ANKRD36C, CENPU, FIGNL1, KRT8, SLC7A5, CHAF1B, RNASEH2A, C4A, DOK6, TICRR, GNG7, ROR2, AKNA, MITF, PRR5, FUCA1, RAD51C, YPEL2, RBBP8, MCM6, DEK, SLC2A5, COPZ2, TRIM59, RTP4, GMNN, PCDHB7, HSPG2, FKBP5, HPGD, CACNG6, RAB3B, WEE1, PLK1, CFAP91, SUN2, BRCA1, KIF11, ANKRD18B, SLC7A11, PTP4A3, KIF18A, ALCAM, BRINP2, ACE, GUCY1A2, MELK, FZD8, PNP, FOS, DBNDD1, AP1S2, MYCT1, PID1, FOXA2, TAFA2, ST6GALNAC5, ZNF473, ECT2, MT-ATP8, IQSEC2, MGP, FAM117A, UBASH3B, NEIL3, DCLK2, MYO7B, GPR78, ACTBL2, TTK, SAMD3, LIG1, MATN2, ITPRIPL1, NNMT, CACYBP, DUSP5, MCF2L, PBXIP1, SDC2, AFAP1L2, CHPF, SLBP, CD24, FAM111A, RAB37, AFAP1L1, ARHGAP4, SMS, XK, EPHA4, SMPD1, ADGRA2, H2BC18, H4C11, ZNF471, TDP1, ASDURF, PCDHB11, ENPP5, FBXW10B, COL1A2, SERPINA9, CXCL1, SV2B, GFRA2, TNFRSF11A, TES, MYBL1, KCNK10, HS3ST3A1, DIAPH3, TCIM, GRB14, EMP1, SH3BGR, SULT1C2, HMGB1, CXCL2, SPC25, ITGA2, LYRM9, DCN, PDE1C, IFIH1, CEP85, RMI1, PALM, C1QL4, IL18, CARMIL3, H4C5, B4GALT6, TMEM86A, SEMA3B, GDF5, SYK, HTRA1, CHST15, COLEC12, SLC7A7, PIF1, SACK1B, SLC25A23, KIF22, H1-2, CHST4, ADCY1, KCNN3, H2AC6, CHAC2, WIPI1, TMEM63C, MKX, RGMB, SEMA3C, HASPIN, PPIC, KLHL4, AKAP6, ALDH1A1, USP1, AFG2A, C5, SHC2, PARPBP, RERG, MAP1A, STAT4, WDFY2, ZWINT, PGPEP1, PNRC1, CACNA1H, CBLN3, ALPP, CEBPD, RFC3, EPHA3, PRKG2, MYBL2, ATP8B1, H4C4, SELENOP, POLD3, TPP1, GRIA4, MYEF2, NRGN, JMY, LCA5L, CDX2, IQGAP2, ITGB8, KCNN1, RFX8, VASN, ULK1, ACKR3, SMPDL3B, ABTB3, SLC12A8, N4BP3, CCDC9B, SSTR2, BCAM, GGH, SLC12A5, TEDC1, WNT5B, H3C14, CDCA4, GPR55, PLAU, HOXB4, CD226, HIVEP3, CD200, FCRLB, STON1-GTF2A1L, RRAD, TVP23C-CDRT4, NME5, MMP10, POU2F2, ZNF93, SCN9A, MTCL2, DHX58, PARP9, GAS7, CACNB2, SMC2, SEZ6L2, CCDC89, MIS18A, TM4SF1, GJC1, WDR62, MYOCD, NUF2, SYT12, RUMY2, BTG3, H4C8, CXCL16, H2BC7, CEBPB, AOX1, LAMB2, NF2, RNF103-CHMP3, SPHK1, SPRY4, CEP72, ANLN, BRI3BP, VMAC, SMCO3, KANK4, ITIH5, TSPAN2, PREX1, PCDHB8, CCDC15, S1PR1, CKS2, PLD1, CSTA, STOX1, CUZD1, PGF, SLIT2, GEN1, PPP1R3B, LGR5, ASPA, CBR3, PCNT, CNOT12, INHBB, ZNF730, THEM6, NLGN1, HOPX, HS3ST5, RAPGEF5, FANCM, TM7SF2, EMC9, ARHGAP28, FPR3, TK1, ABCG1, CALHM5, MRAS, RNF125, CFB, STIL, HRK, SLC4A11, CENPW, ASNS, CYB5R2, IRF9, RAB39A, NUDT17, NXPH4, ROR1, JUNB, SERPINB5, WIF1, CDCA8, SPC24, PCNA, ZNF837, XRCC3, LPAR2, KIAA1549L, CDCA7L, KCNK15, NASP, C2orf72, ICAM1, CLTCL1, FANCD2, PIEZO2, UBE2S, HELLS, NCOA7, GRPR, NEXN, PCLAF, ERI1, FMO5, ISG15, REEP6, UGT1A10, CREG2, CCP110, SGO2, FLG, MEIOC, ELOVL2, ISLR2, SMAGP, PLCL2, FOXC2, DUOX2, RECQL4, QPRT, HUNK, NEBL, C4B, NKD2, C1RL, MAP3K20, LGR4, LPCAT3, NEURL1B, CCDC138, ST8SIA2, ZNF724, ABHD3, NTSR1, DCK, IL20RB, SUV39H1, EDN1, CNTF, MCM10, NXN, PDE1A, PROS1, MEIS3, DRC11, SERPINH1, H2BC5, WWTR1, ANKRD7, AGAP2, H2AC21, KLHL23, FPR1, FTH1, CENPM, GEM, SERTM1, LANCL3, RELT, TMEM59L, RHEBL1, PAX8, SSBP2, LAMA5, WRAP53, PEAR1, GCGR, PPM1L, ADSS1, TGM2, RADIL, PTGIS, CAPS, MMP1, STEAP1B, HHEX, SCLT1, HOXD3, MTHFR, MGAT4C, PHF19, MMS22L, UHRF1, EPSTI1, ZNF100, SPARC, PCDHB14, LBH, FBXO43, SFRP4, ZNF85, GSAP, TBXAS1, GRIK3, NEK2, SELENOM, GASK1B, KRT18, GK, CITED4, KIF20A, CIT, ATP1B1, UBR7, WDR45, BEST1, CEP152, ANKRD9, ZMAT4, BMAL2, NUP85, TOE1, TEX15, RANBP1, ADAMTSL4, IQCC, POLR3K, RNF182, MME, WDR76, GIPR, CAVIN2, H2AC18, GPR132, TRAIP, NFE2, SESN2, BLM, GPRIN3, UHRF2, ZNF554, PRIM2, ZNF519, ELAPOR1, MR1, GFRA1, ESPL1, TAS2R30, FAM124A, CRHBP, RGS4, ZIC2, ADCYAP1, PAXIP1, BCAR3, TRPM8, GPC6, NCAPH2, SERPINF1, C18orf54, SEL1L3, FRMD3, SPRY2, PHIP, CDC42EP5, ASXL3, RASGRF1, SKA1, VGLL3, C5orf34, MARCHF4, ANKRD20A1, SNRNP48, PLTP, MEGF8, ECM2, FST, SESN3, DENND3, MRGPRF, KNSTRN, SEMA4D, CDK5RAP2, COL5A1, ITGA10, H2AC16, MAPRE3, DNAJC9, SDK2, BICDL1, SMIM10L2A, TFDP1, SACK1H, KCNT2, NLRP10, SPATA13, TROAP, CCND2, SMIM34, PARP10, C21orf58, DDIAS, STAMBPL1, GFRA3, FADS3, SMC4, NETO1, RGCC, SLAMF7, UBD, MGLL, ROS1, CHRNB1, MFAP4, C11orf68, S1PR2, NCAPG2, CDC25C, NPIPA7, KLF9, BBC3, HDAC9, ARHGAP19, FGF11
